Paper: PMC11343756
Gene lists read by software from the paper's tables and supplementary files (Rummagene). Names were converted to human gene symbols, whatever the organism studied; row order is not kept.

Column: 41467_2024_51644_MOESM4_ESM.xlsx-Supplementary_Data_1a-Unnamed_2
Genes (314): GTF3C3, USP34, AMBRA1, CHEK1, BAG5, PSMD3, CSTF1, WRNIP1, TP53, HDAC3, POLRMT, ZNHIT6, NUDT16L1, POLD1, ELF2, ACACA, TRAF3IP3, VPS18, TRIP13, CDC23, IFT74, TRIM26, GPN2, HDAC1, EHMT2, FKBP8, PRMT3, ELP3, STRN, PRKDC, PDCD2L, PSMA6, APC, DNAJA2, TRIM28, TCF20, AHI1, HIGD1A, GIGYF1, WASF2, FCRLA, UBR5, NCAPH, EIF3G, ANKRD54, SIRT1, KDM1A, IFT52, ITSN2, PPM1G, MCMBP, NUP62, ELP2, HDHD5, HSPD1, SQSTM1, XRN1, E2F7, MRPL37, RASGRP2, CHI3L2, ECD, FARSA, INTS8, DNAJA3, CUL7, USP47, PPP6R1, MRPS31, ANKRD28, NFATC2, KCNMA1, IKZF2, FOXRED1, MICU2, KIF4A, CUL9, TAF6L, CAD, GATAD2B, RPAP1, SMARCA4, ACTR1A, AKAP8L, COPS4, ZKSCAN1, PFAS, AKAP8, CEP192, YWHAG, GRAP, RPTOR, BUB1B, DCAF1, PEG10, RANGAP1, EPS15L1, PPP4R3A, LRPPRC, WDR26, MKLN1, ANAPC5, CIAO2B, MADD, TANGO6, CEP97, TUBGCP3, IFT38, PJA2, CUL2, DHCR24, NELFB, PIK3R4, EIF3L, DARS2, TBL1XR1, FASTKD2, INTS6, PCGF5, COPRS, ANAPC1, WDR7, TBK1, ANAPC4, ANKRD44, NUP133, RIOK1, PPP4R3B, SMN1, SMC4, ZNF609, DIS3L, DMXL1, HDAC9, BAG4, INTS5, PPP6R3, CDC45, NRDC, FOXK1, FASTKD1, PPP6C, WDR62, NIPBL, NUP188, DCTN2, RACK1, MAP1S, IFT172, PSMG1, STRN4, VPS41, TDRD7, KEAP1, UQCRC2, ASMTL, FBXO38, RAVER1, CNOT3, POM121, HAUS7, ZNF217, POLD2, ELL3, SYNRG, NFATC3, OBI1, MDN1, MTHFD1L, DDB1, ACSF3, NUP155, ANKRD27, CIAO1, CYFIP2, HAUS6, ERAL1, MED23, ABRAXAS2, NCOA3, NUP98, ALG13, ICAM1, EIF3A, CNOT2, NCOR1, TNPO1, NUP85, ANLN, VAC14, NCAPG2, EIF3M, IQGAP1, MTG2, ANKRD52, PPP2R1B, VPS33A, ABI1, DCTN1, MAP7D3, LSM14A, DDA1, WDR77, IFT46, TRIM32, SIK3, SMAD2, TSPYL1, TECR, PRDM2, SACK1D, RNF34, IKZF3, DNAJC10, IFT56, ZBTB25, GEMIN4, AIFM1, ATG3, PTPMT1, CDC20, CAPZA2, EIF3B, INTS13, RBBP4, WIZ, DNAJC7, WASF1, FAR1, NFATC1, SEC16A, CLASP1, RING1, USP9X, ETS1, NCKAP1L, NDUFS3, LDB1, CDC27, HK2, DEPDC1B, UBASH3B, UBE2O, XPO5, PELO, ANAPC2, MTA2, RNF126, ABCE1, CDC7, GPN1, MLH1, NUP107, TRIM33, RCOR1, REL, PRKAR1A, RTEL1, PSMA1, CARMIL2, TUBB3, WDFY4, MCM3AP, PDCD6, ARHGEF6, TUBA4A, DNAJA1, WDR91, CLSPN, ZBTB1, ZBED1, IRF8, STRN3, CTBP1, NUP214, YEATS2, OTUD4, CDC16, LZTS1, EIF3E, POLR2B, VPS16, POU2AF1, TUBA1B, SPAG5, MELK, COPB2, PYCR3, ANAPC7, IFT80, IFT88, MAEA, CCND3, KLHL7, IPO4, HADHA, BCL6, NUP88, LTBP1, INTS10, FRYL, NISCH, GDAP2, HBS1L, RIF1, CTPS1, DYRK1A, DDX20, PPFIBP2, GANAB, MCM4, RUNX1, ARHGEF2, SMC2

Column: 41467_2024_51644_MOESM4_ESM.xlsx-Supplementary_Data_1b-Unnamed_2
Genes (324): TRA2A, SART1, SPATS2L, RPL26, SFSWAP, MYH7, ABCF1, BUD13, RRP8, RPL12, ZC3H14, DIMT1, HNRNPC, RPL30, FXR1, RBM14, REXO4, CTCF, BTF3, ZC3HAV1, SRSF3, SRP9, FMR1, TAF1A, NOLC1, RPS3A, GPATCH4, NOP56, DDX55, SNU13, AATF, MYH9, TOP2B, DDX27, CCDC86, LENG8, PWP1, NOL8, DDX18, THRAP3, RSBN1, DDX41, NKAPD1, DDX21, DBN1, TRMT10C, POLR1G, SLTM, XPC, RPL36, GTPBP1, SRSF4, RPL7, PUM3, EBNA1BP2, SPOUT1, NSA2, LEMD2, CCNL1, SMARCA5, H1-2, H1-5, RBBP6, FBL, HNRNPA0, IK, LCK, SRSF10, FOXC2, PPP1CA, MAK16, SDAD1, PYHIN1, SRP68, RPL13A, ILF2, CFAP20, GNL3, PINX1, DDX56, ZNF512, UPF3B, RSRC2, RBM17, PRR11, DDX52, RBMX2, CCDC137, RPL4, USP36, NOP53, RPL13, PRP4K, RBM25, PRPF40A, URB1, UTP18, RBM19, RPS11, CEBPZ, EEPD1, H1-10, ADAR, KLF13, PRPF38B, RPL21, FLOT2, HDGFL2, MSI2, UBTF, F5, CHLSN, MKI67, NAT10, DDX51, CHD1, RNPS1, SRPK2, STAU2, BRIX1, NPM1, NIFK, RBM5, RPL6, ZRANB2, ZNF451, RPS8, POP1, RRP15, KIF23, NKRF, RRP7A, PURA, FAM111A, CHD2, CNBP, PNN, KRI1, VIRMA, RPL17, CHTOP, NAP1L1, NMNAT1, ZC3H7A, BAZ1B, URB2, CDC40, RPL10, RBM15, RPLP1, MRTO4, DDX54, WDR76, SRFBP1, FSAF1, ZNF512B, RFC4, KLHL24, NGDN, BCLAF1, ZC3H13, SRSF5, RPL8, SRSF9, DDX31, RPS24, RPL29, TRIM56, SRPK1, BMS1, RBM26, DNAJC9, ARL6IP4, HNRNPM, FIP1L1, PDCD11, TSR1, RPL19, DDX24, FXR2, C1orf35, IFI16, RPL24, COIL, ZCCHC3, ATP5F1B, NSD2, MYH14, LYAR, WDR74, CUL3, CMAS, GTPBP4, KLHL12, MLLT1, CLK3, RBM6, GYG1, NOL7, WTAP, MECP2, DDX17, SURF6, LYN, G3BP2, RPS4Y2, STAU1, WDR36, LARP1, RPL5, ZC3H18, BAZ1A, NOL6, SF3B4, RRP1B, ABCF2, LLPH, WDR89, NOP10, RPF2, G3BP1, YTHDC1, TBL3, TMA16, RIOX2, NUFIP2, PRKRA, LSG1, RPL32, ACIN1, ESF1, NHP2, GLYR1, STIP1, TTF1, RPL10A, SRSF6, WDR12, RPS4X, PPAN, MTDH, MELTF, DHX57, DDX50, POLDIP3, RPLP0, MSL2, RPL14, USP10, RPL37A, HP1BP3, RPL3, RBM28, FYTTD1, ARHGEF17, RPL18A, ELOA, LARP4, RFC1, POLR1F, PRC1, WDR55, KRR1, POLR1E, CMSS1, RBM39, NOP2, PWP2, NPM3, DDX10, GNL2, TRA2B, FUBP3, SF3B1, PPIG, TRIP12, SKIC3, NIP7, RFC2, RPS6, RSL24D1, ZFR, PARP2, EIF5B, CAPRIN1, CSPP1, RPL28, RB1CC1, RRS1, TOP2A, SRSF7, NOC3L, NOP58, AKAP17A, RSL1D1, NUSAP1, RAD23B, RIOX1, CACTIN, TAF15, RPS9, GPATCH8, LUC7L2, DKC1, HNRNPUL1, PSIP1, LAMTOR1, SRRM1, TAF1C, U2AF1, NVL, AFF4, SREK1, PPP1CB, PTDSS1, SRSF11, RPS2, SF1, STK38L, FTSJ3, GRWD1, LUC7L, CDCA7L, ISG20L2

Column: 41467_2024_51644_MOESM8_ESM.xlsx-Supplementary_Data_5-Unnamed_2
Genes (100): NUCLEOLIN, YWHAZ, CCT8, DCD, S100A8, LPP, AZGP1, COPS2, PRMT5, AHNAK, TMSB4X, ANXA2, CCT2, SERPINC1, COPS7B, MECP2, YBX1, BTBD2, DSG1, TFG, HSPD1, C1QBP, LSP1, RPS28, PSMA5, B2M, HSPA8, NUP155, COPS6, KLHL12, KLHL7, KCTD10, HHIPL2, HM13, HMGB2, NEDD8, S100A9, YWHAB, RBX1, GPS1, CSRP1, HSP90AB1, PIP, PPP2R1A, SERBP1, HBA1, H1-5, LGALS7, BTBD9, HNRNPK, PCMT1, HSPA9, COL14A1, SKP1, CUL3, HSPA5, TXN, FUS, HNRNPA2B1, ARPP19, COPS7A, COPS5, TRIM21, PABPC1, PRDX2, KLHL6, SF3B1, HSPB1, YWHAE, MUSTN1, FREM3, TNFAIP1, MAP2, ZBED4, ELOB, BTBD1, CSRP2, EDF1, MEF2B, TGM1, ERH, RRBP1, LDHB, EEF1B2, CASP14, COPS4, WDR77, EWSR1, YBX3, RPLP2, COPS8, S100A14, LTBP4, C3, PCLO, COPS3, TGM3, RPIA, PRDX1, TIMM10

Column: 41467_2024_51644_MOESM11_ESM.xlsx-Supp_Fig_10-Unnamed_1
Genes (5): CD180, PAX5, CD86, RASGRP3, MAP3K8
